Source: Rummagene, which extracts columns of genes from supplementary tables. Genes are given as human symbols even where the study used another organism, and not in the table's order.

Genes (8): NUSAP1 HCFC1 LRP1B NPR2 FLNA MID2 TDRD6 ZNF462
Column: CGE-104-73-s001.docx-0-Gene
Caption: Other variants of interest after filtering of the exome data are provided in Table **S1**  FIGURE S1. NUSAP1 expression in affected individual vs. controls. (A) Semi‐quantitative RT‐PCR on cDNA derived from LCLs, peripheral blood, and fibroblasts show that NUSAP1 expression is similar in the affected individual and unrelated controls. (B) Real‐time quantitative PCR on cDNA from fibroblasts of affected and control individuals show similar expression levels. Each column represents three triplicates each from three biological replicates. C, control; Fibs, fibroblast cell lines; LCLs, lymphoblastoid cell lines; P, patient. FIGURE S2. Allele‐specific RT‐PCR of the mutant transcript. Multiplex RT‐PCR, using allele‐specific primers for the mutant NUSAP1 transcript, show expression of the mutant transcript only in the affected individual and not in an unaffected control. C, control; NTC, no template control; P, patient. FIGURE S3. Single‐cell RNA‐seq on NUSAP1 mutant brain versus control. (A) NUSAP1‐mutant brain contains all major cell types as in control brain. (B) Expression of NUSAP1 is near‐zero in each cell cluster on the UMAP plots. OPC, oligodendrocyte progenitor cells; L, layer; IT, intra‐telencephalic projecting excitatory neurons; PV, parvalbumin‐expressing inhibitory neurons; SST, somatostatin‐expressing inhibitory neurons; CT, corticothalamic projecting excitatory neurons; VIP, vasoactive intestinal peptide‐expressing inhibitory neurons. TABLE S1. Variants of possible interest identified in exome sequencing of Family A and B  Click here for additional data file

Paper: PMC10236379
